Gene lists read by software from the paper's tables and supplementary files (Rummagene). Names were converted to human gene symbols, whatever the organism studied; row order is not kept.

Genes (19): ARHGAP45 CCL4 CLYBL ERBB2 HIVEP1 MYO1G NCAPD3 NDC80 NISCH PRCP PUM3 RESF1 SSR1 TOR3A TRIM22 TRIM42 UGT2B17 WDR27 WNK1
Column: fimmu-10-01226.nxml--Gene
Caption: far are restricted by the HLA-A*02:01. We selected 20 HLA-A*02:01-restricted MiHAs for our study (**Table 1**)  HLA-A*02:01 restricted MiHAs, selected for genotyping panelERBB2ARHGAP45MYO1GKIAA1551TOR3ACLYBLC19ORF48TRIM22PRCPSSR1WNK1TRIM42PUM3HIVEP1NISCHUGT2B17CCL4NCAPD3NDC80WDR27

Genes (13): B2M CLYBL HIVEP1 KRT31 KRT38 PRCP RESF1 SSR1 TOR3A TRIM22 TRIM42 UGT2B17 WNK1
Column: Table_1.XLSX-table_1-Target
Caption: probe, specific for beta-2 microglobulin (B2M), was used as the internal qPCR control. See **Supplementary Table 1**  Click here for additional data file

Paper: PMC6593292
